Source: Rummagene, which extracts columns of genes from supplementary tables. Genes are given as human symbols even where the study used another organism, and not in the table's order.

Genes (5): BTLA, CTLA4, HAVCR2, TIGIT, VSIR
Column: v1.xml-Table_1-Checkpoints

Genes (5): BTLA, CTLA4, HAVCR2, LAG3, PDCD1
Column: v1.xml-Table_1-Alternate_names

Paper: PMC13563570
